Paper: PMC4594755
Source: Rummagene, which extracts columns of genes from supplementary tables. Genes are given as human symbols even where the study used another organism, and not in the table's order.

Column: NIHMS60744-supplement-Supplementary_Table_3.xlsx-Signatures-Unnamed_3
Caption: score. A list of gene signatures14-19 used in the enrichment analysis is given in **Supplementary Table 3a, b**
Genes (49): ARL4C, ASCL2, ASRGL1, BCL2, BEX1, BEX4, CBS, CD44, CENPF, CHST11, CYP11A1, CYP2E1, CYRIA, DCLK1, EPHB3, ESAM, FSTL1, FZD2, HEBP2, IGFBP4, KIF26B, KLHL8, LFNG, LGR5, LIMCH1, MARVELD1, MEX3A, MPP3, NAV1, PCDH8, PHGDH, PRICKLE1, PSRC1, PTHLH, PTPRO, PXDN, RASSF5, SCN2B, SLC14A1, SLC1A2, SLCO3A1, SOAT1, SORCS2, ST3GAL3, TACC1, TEAD2, TGIF2, TUBB2B, VAV3

Column: NIHMS60744-supplement-Supplementary_Table_3.xlsx-Signatures-Unnamed_4
Caption: score. A list of gene signatures14-19 used in the enrichment analysis is given in **Supplementary Table 3a, b**
Genes (292): ADGRL1, AEN, ALMS1, ANKRD26, ANLN, AQP4, ASF1B, ASPM, ATAD2, ATAD5, ATIC, AURKA, AURKB, BAG2, BARD1, BBS7, BCKDHB, BCL7A, BLM, BRCA1, BUB1, BUB1B, CASP12, CBX6, CCBE1, CCDC14, CCDC18, CCNA2, CCNE1, CCNF, CCP110, CDC45, CDC6, CDC7, CDCA2, CDCA5, CDCA7L, CDK2, CELSR2, CENPA, CENPE, CENPF, CENPI, CENPN, CENPP, CENPU, CEP192, CEP41, CEP55, CEP76, CEP97, CHAF1B, CHEK1, CHTF18, CKAP2L, CKLF, CKS1B, CLCA4, CLSPN, CMTR2, CNN3, CTPS1, CYP39A1, DACH1, DCAF12L1, DCK, DCTD, DDX11, DEPDC1, DIAPH3, DKC1, DLGAP5, DNA2, DNAH11, DNAJC18, DNMT1, DSN1, DTL, DUS4L, DUSP7, DUT, DYNC2I2, E2F1, E2F7, ERCC6L, ESCO2, ESPL1, EXO1, EXOSC2, EXOSC8, FADS1, FAM111A, FANCB, FEN1, FGR, FIGNL1, FOXM1, GEMIN4, GEMIN5, GEN1, GINS1, GINS2, GINS3, GLS2, GSTCD, GTSE1, HAUS4, HAUS5, HAUS6, HELLS, HEMGN, HMGA2, HMMR, IFITM3, IGF1R, ILF3, INCENP, IQGAP3, KBTBD6, KCNN4, KIF11, KIF18A, KIF18B, KIF20B, KIF22, KIF24, KIF2C, KIF4A, KIFC1, KLHL23, KNL1, KNTC1, LAMC1, LIG1, LMNB1, LRR1, LYAR, LYSMD2, MARCKS, MASTL, MBD4, MCM2, MCM3, MCM4, MCM5, MCM7, MCM8, MDN1, MELK, MORC4, MPHOSPH9, MTBP, MTFR2, MTHFD2, MYB, MYBL2, MYC, NAP1L1, NCAPD2, NCAPG, NCAPG2, NCAPH, NDC1, NDE1, NEIL3, NEK2, NEMP2, NEUROG3, NEXN, NFATC2, NIN, NRM, NSL1, NUF2, NUP133, NUP210, NUP85, NUSAP1, PAICS, PALB2, PBK, PCK2, PCLAF, PFAS, PGM2L1, PIP4K2B, PLK1, PLK4, POLA1, POLD1, POLE, POLE2, POLI, POLR1E, PPAT, PPP1R26, PRC1, PRIM1, PRIM2, PRKD3, PRR11, PSIP1, PSMC3IP, PUS7, QSOX2, QTRT1, RACGAP1, RAD18, RAD51, RAD51AP1, RAD51C, RAD54B, RAD54L, RASA3, RBBP6, RCC2, RFC3, RPA2, RPP40, RPUSD2, RRM1, RRM2, RRP15, RRP1B, RUMY1, SCML2, SEMA3C, SEMA4D, SETDB1, SGO1, SGO2, SHCBP1, SIVA1, SKA1, SKA2, SKA3, SLC12A2, SLC16A12, SLC1A5, SLC7A2, SLC7A5, SLFN13, SMC2, SPAG5, SPC24, SPDL1, STING1, SYCE2, TACC3, TAF4B, TBC1D19, TBC1D4, TCF19, TIMELESS, TIMP3, TIPIN, TK1, TLR2, TMEFF1, TMEM107, TOPBP1, TPX2, TRAIP, TRIM37, TRIM68, TRIP13, TSPAN12, TTPA, TUBB, TUBE1, TXNDC16, UBE2T, UHRF1, UNG, UTP15, VRK1, WDHD1, WDR35, WDR76, WWTR1, XRCC2, ZBTB16, ZBTB25, ZC3H7B, ZMYND19, ZNF275, ZNF367, ZNF473, ZNF704, ZNRF3, ZRANB3, ZWILCH

Column: NIHMS60744-supplement-Supplementary_Table_3.xlsx-Signatures-Unnamed_5
Caption: score. A list of gene signatures14-19 used in the enrichment analysis is given in **Supplementary Table 3a, b**
Genes (85): ACE, ACE2, ADH4, ALDH1A1, ANPEP, APOA4, APOC2, APOC3, ASAH2, BST1, CD36, CEACAM20, CIDEC, CLEC2D, CLIC5, CNDP1, CREB3L3, CUBN, DNASE1, DPEP1, EGLN3, EMP1, ENPP3, F3, FMO5, G6PC1, GDA, GDE1, GDPD2, GGT1, HSD17B6, IFIT1, IGSF9, IL18, IL33, KRT20, LEAP2, LRRC19, MAF, MAFB, MALL, MEP1B, MGAT4C, MOCOS, MOGAT2, OAS3, OSGIN1, OTOP3, PAPSS2, PCK1, PFKP, PLB1, PLEKHG6, PRRX1, PTK6, RAB30, RDH16, REG3A, RHOC, SAA2, SLC13A1, SLC13A2, SLC15A1, SLC23A1, SLC25A45, SLC26A3, SLC26A6, SLC2A2, SLC2A5, SLC30A10, SLC34A2, SLC47A1, SLC5A11, SLC5A12, SLC6A19, SLC6A20, SLC9A3, SLITRK6, SPRR2G, ST3GAL4, TEX12, TREH, TRIM15, UGT2A3, VWA1

Column: NIHMS60744-supplement-Supplementary_Table_3.xlsx-Signatures-Unnamed_6
Caption: score. A list of gene signatures14-19 used in the enrichment analysis is given in **Supplementary Table 3a, b**
Genes (46): APAF1, BAD, BAX, BCL2, BCL2L1, BCL2L11, BID, BIRC2, BIRC3, BIRC5, BNIP3L, CASP1, CASP2, CASP3, CASP4, CASP6, CASP7, CASP8, CASP9, CYCS, DFFA, DFFB, FADD, FAS, FASLG, GZMB, IKBKB, IRF1, IRF3, IRF7, JUN, LTA, MAP2K4, MAP3K1, MAPK10, MYC, NFKB1, NFKBIA, NFKBIB, PRF1, RELA, TNF, TNFRSF1A, TP53, TRADD, XIAP

Column: NIHMS60744-supplement-Supplementary_Table_3.xlsx-GSEA_Results-Unnamed_9
Caption: score. A list of gene signatures14-19 used in the enrichment analysis is given in **Supplementary Table 3a, b**
Genes (7): CASP9, CNDP1, CTPS1, MFGE8, NAV1, RPS6KB1, TGFB1

Column: NIHMS60744-supplement-Supplementary_Table_3.xlsx-GSEA_Results-Unnamed_10
Caption: score. A list of gene signatures14-19 used in the enrichment analysis is given in **Supplementary Table 3a, b**
Genes (7): ATG4C, BAD, FSTL1, MIF, RHOC, SPDL1, VIM

Column: NIHMS60744-supplement-Supplementary_Table_3.xlsx-GSEA_Results-Unnamed_11
Caption: score. A list of gene signatures14-19 used in the enrichment analysis is given in **Supplementary Table 3a, b**
Genes (8): CASP7, CITED2, DCLK1, IMPDH2, LRIG1, MYBL2, PIK3R4, SLC2A2

Column: NIHMS60744-supplement-Supplementary_Table_3.xlsx-GSEA_Results-Unnamed_12
Caption: score. A list of gene signatures14-19 used in the enrichment analysis is given in **Supplementary Table 3a, b**
Genes (8): ANLN, APAF1, BAD, FMO5, IRF3, LRIG1, STK39, TACC1

Column: NIHMS60744-supplement-Supplementary_Table_3.xlsx-GSEA_Results-Unnamed_13
Caption: score. A list of gene signatures14-19 used in the enrichment analysis is given in **Supplementary Table 3a, b**
Genes (8): ATG4B, CYCS, DUS4L, GDPD2, MAPK14, RASSF5, RHBDF1, STK39

Column: NIHMS60744-supplement-Supplementary_Table_3.xlsx-GSEA_Results-Unnamed_14
Caption: score. A list of gene signatures14-19 used in the enrichment analysis is given in **Supplementary Table 3a, b**
Genes (8): ATG7, BCL2L1, CLEC2D, FADS2, MELK, RB1, RHBDF1, TGIF1

Column: NIHMS60744-supplement-Supplementary_Table_3.xlsx-GSEA_Results-Unnamed_15
Caption: score. A list of gene signatures14-19 used in the enrichment analysis is given in **Supplementary Table 3a, b**
Genes (7): BLNK, CASP8, E2F3, HGS, SNX10, TIPIN, TRIM15

Column: NIHMS60744-supplement-Supplementary_Table_3.xlsx-GSEA_Results-Unnamed_16
Caption: score. A list of gene signatures14-19 used in the enrichment analysis is given in **Supplementary Table 3a, b**
Genes (7): CDKN2D, DCTD, GABARAPL2, KCNN4, NFKB1, TMEM209, TREH

Column: NIHMS60744-supplement-Supplementary_Table_3.xlsx-GSEA_Results-Unnamed_17
Caption: score. A list of gene signatures14-19 used in the enrichment analysis is given in **Supplementary Table 3a, b**
Genes (7): ATIC, IRF1, IRF7, MAFB, OBI1, PRKAA1, TTR

Column: NIHMS60744-supplement-Supplementary_Table_3.xlsx-GSEA_Results-Unnamed_18
Caption: score. A list of gene signatures14-19 used in the enrichment analysis is given in **Supplementary Table 3a, b**
Genes (8): BCL2L1, CHAF1B, DCTD, FADS1, PCK1, SIRT1, SLC16A13, TNFRSF1A

Column: NIHMS60744-supplement-Supplementary_Table_3.xlsx-GSEA_Results-Unnamed_19
Caption: score. A list of gene signatures14-19 used in the enrichment analysis is given in **Supplementary Table 3a, b**
Genes (8): AURKB, CASP8, CLCA4, DPEP1, OBI1, PRKCD, RHBDF1, TNF

Column: NIHMS60744-supplement-Supplementary_Table_3.xlsx-GSEA_Results-Unnamed_20
Caption: score. A list of gene signatures14-19 used in the enrichment analysis is given in **Supplementary Table 3a, b**
Genes (7): FADS1, FAS, MDM2, NFKB1, PLK1, SLC26A6, SNX10

Column: NIHMS60744-supplement-Supplementary_Table_3.xlsx-GSEA_Results-Unnamed_21
Caption: score. A list of gene signatures14-19 used in the enrichment analysis is given in **Supplementary Table 3a, b**
Genes (6): ATG5, BUB1B, CASP4, CLCA4, GDE1, TBX3

Column: NIHMS60744-supplement-Supplementary_Table_3.xlsx-GSEA_Results-Unnamed_22
Caption: score. A list of gene signatures14-19 used in the enrichment analysis is given in **Supplementary Table 3a, b**
Genes (7): ACOT1, CDKN1C, FAS, MAP3K1, MEP1B, MPZL3, TSPAN12

Column: NIHMS60744-supplement-Supplementary_Table_3.xlsx-GSEA_Results-Unnamed_23
Caption: score. A list of gene signatures14-19 used in the enrichment analysis is given in **Supplementary Table 3a, b**
Genes (8): ATR, CDKN1A, CREB3L3, DCTD, EIF2AK3, GEMIN4, IRF3, MPZL3

Column: NIHMS60744-supplement-Supplementary_Table_3.xlsx-GSEA_Results-Unnamed_24
Caption: score. A list of gene signatures14-19 used in the enrichment analysis is given in **Supplementary Table 3a, b**
Genes (7): ATR, BLNK, CLN3, ETS1, MAP2K4, NIN, SGO2

Column: NIHMS60744-supplement-Supplementary_Table_3.xlsx-GSEA_Results-Unnamed_25
Caption: score. A list of gene signatures14-19 used in the enrichment analysis is given in **Supplementary Table 3a, b**
Genes (8): APOC2, BLNK, ID1, OBI1, PRF1, PRPS2, RRP15, ULK1

Column: NIHMS60744-supplement-Supplementary_Table_3.xlsx-GSEA_Results-Unnamed_26
Caption: score. A list of gene signatures14-19 used in the enrichment analysis is given in **Supplementary Table 3a, b**
Genes (6): ACOT1, CERS6, NFKBIA, PRPS2, RRM2, ULK2

Column: NIHMS60744-supplement-Supplementary_Table_3.xlsx-GSEA_Results-Unnamed_27
Caption: score. A list of gene signatures14-19 used in the enrichment analysis is given in **Supplementary Table 3a, b**
Genes (6): ATG16L2, EMP1, FADS1, IRF7, LYAR, PELI2

Column: NIHMS60744-supplement-Supplementary_Table_3.xlsx-GSEA_Results-Unnamed_28
Caption: score. A list of gene signatures14-19 used in the enrichment analysis is given in **Supplementary Table 3a, b**
Genes (6): ATG4D, BCL2, CD36, CLCA4, GINS2, HDAC11

Column: NIHMS60744-supplement-Supplementary_Table_3.xlsx-GSEA_Results-Unnamed_29
Caption: score. A list of gene signatures14-19 used in the enrichment analysis is given in **Supplementary Table 3a, b**
Genes (5): CLIC5, JUN, QTRT1, SQSTM1, TMEM237

Column: NIHMS60744-supplement-Supplementary_Table_3.xlsx-GSEA_Results-Unnamed_30
Caption: score. A list of gene signatures14-19 used in the enrichment analysis is given in **Supplementary Table 3a, b**
Genes (5): ATG3, BIRC2, EXOSC2, KRT20, MPP3

Column: NIHMS60744-supplement-Supplementary_Table_3.xlsx-GSEA_Results-Unnamed_32
Caption: score. A list of gene signatures14-19 used in the enrichment analysis is given in **Supplementary Table 3a, b**
Genes (5): KNTC1, LAMP1, MPZL3, SLC5A11, SOX9

Column: NIHMS60744-supplement-Supplementary_Table_3.xlsx-GSEA_Results-Unnamed_33
Caption: score. A list of gene signatures14-19 used in the enrichment analysis is given in **Supplementary Table 3a, b**
Genes (6): DCT, GABARAPL1, KIF22, LANCL1, RDH16, SLC16A13

Column: NIHMS60744-supplement-Supplementary_Table_3.xlsx-GSEA_Results-Unnamed_34
Caption: score. A list of gene signatures14-19 used in the enrichment analysis is given in **Supplementary Table 3a, b**
Genes (6): BST1, CTSS, RCCD1, SGO1, SLC19A2, SOX9

Column: NIHMS60744-supplement-Supplementary_Table_3.xlsx-GSEA_Results-Unnamed_35
Caption: score. A list of gene signatures14-19 used in the enrichment analysis is given in **Supplementary Table 3a, b**
Genes (6): ATR, DCT, DCTD, IL33, NPC1, PPP1R9A

Column: NIHMS60744-supplement-Supplementary_Table_3.xlsx-GSEA_Results-Unnamed_36
Caption: score. A list of gene signatures14-19 used in the enrichment analysis is given in **Supplementary Table 3a, b**
Genes (6): IFITM2, NIN, PRPS2, SLC15A1, SLC19A2, TNFSF10

Column: NIHMS60744-supplement-Supplementary_Table_3.xlsx-GSEA_Results-Unnamed_37
Caption: score. A list of gene signatures14-19 used in the enrichment analysis is given in **Supplementary Table 3a, b**
Genes (6): APOC3, CCDC18, GABARAP, NUP85, PPP1R9A, XRCC5

Column: NIHMS60744-supplement-Supplementary_Table_3.xlsx-GSEA_Results-Unnamed_38
Caption: score. A list of gene signatures14-19 used in the enrichment analysis is given in **Supplementary Table 3a, b**
Genes (6): CDCA7, FADS1, IFITM2, PELI2, SLC34A2, TGFB1

Column: NIHMS60744-supplement-Supplementary_Table_3.xlsx-GSEA_Results-Unnamed_39
Caption: score. A list of gene signatures14-19 used in the enrichment analysis is given in **Supplementary Table 3a, b**
Genes (6): ADRA2A, CIDEC, CLCA4, RAB24, SOAT1, XRCC5

Column: NIHMS60744-supplement-Supplementary_Table_3.xlsx-GSEA_Results-Unnamed_40
Caption: score. A list of gene signatures14-19 used in the enrichment analysis is given in **Supplementary Table 3a, b**
Genes (5): CDCA7, HDAC11, LIG1, MAP1LC3A, POLD1

Column: NIHMS60744-supplement-Supplementary_Table_3.xlsx-GSEA_Results-Unnamed_42
Caption: score. A list of gene signatures14-19 used in the enrichment analysis is given in **Supplementary Table 3a, b**
Genes (5): APP, POLD1, SLC12A2, UGT2A3, ZFHX3

Column: NIHMS60744-supplement-Supplementary_Table_3.xlsx-GSEA_Results-Unnamed_43
Caption: score. A list of gene signatures14-19 used in the enrichment analysis is given in **Supplementary Table 3a, b**
Genes (6): OSGIN1, POGK, RAD54L, RB1, RCCD1, ZFHX3

Column: NIHMS60744-supplement-Supplementary_Table_3.xlsx-GSEA_Results-Unnamed_44
Caption: score. A list of gene signatures14-19 used in the enrichment analysis is given in **Supplementary Table 3a, b**
Genes (6): ATG9A, BCL7A, MTBP, POGK, PTK6, SLC19A2

Column: NIHMS60744-supplement-Supplementary_Table_3.xlsx-GSEA_Results-Unnamed_45
Caption: score. A list of gene signatures14-19 used in the enrichment analysis is given in **Supplementary Table 3a, b**
Genes (6): BCL7A, CKAP2, ENPP3, MAPK8, PPP1R9A, RRM1

Column: NIHMS60744-supplement-Supplementary_Table_3.xlsx-GSEA_Results-Unnamed_46
Caption: score. A list of gene signatures14-19 used in the enrichment analysis is given in **Supplementary Table 3a, b**
Genes (5): AMBRA1, CKAP2, ESCO2, SLC13A2, WWTR1

Column: NIHMS60744-supplement-Supplementary_Table_3.xlsx-GSEA_Results-Unnamed_49
Caption: score. A list of gene signatures14-19 used in the enrichment analysis is given in **Supplementary Table 3a, b**
Genes (5): NR2E3, PPAT, RRP1B, ST3GAL4, XRCC5

Column: NIHMS60744-supplement-Supplementary_Table_3.xlsx-GSEA_Results-Unnamed_50
Caption: score. A list of gene signatures14-19 used in the enrichment analysis is given in **Supplementary Table 3a, b**
Genes (5): CEP55, MAF, MLH3, PTPRO, TBC1D9

Column: NIHMS60744-supplement-Supplementary_Table_3.xlsx-GSEA_Results-Unnamed_55
Caption: score. A list of gene signatures14-19 used in the enrichment analysis is given in **Supplementary Table 3a, b**
Genes (5): BCL7A, CDO1, MAGED1, RAD51AP1, SLC6A19

Column: NIHMS60744-supplement-Supplementary_Table_3.xlsx-GSEA_Results-Unnamed_56
Caption: score. A list of gene signatures14-19 used in the enrichment analysis is given in **Supplementary Table 3a, b**
Genes (5): CDCA2, DNASE1, FGD1, HIRIP3, RASSF4

Column: NIHMS60744-supplement-Supplementary_Table_3.xlsx-GSEA_Results-Unnamed_57
Caption: score. A list of gene signatures14-19 used in the enrichment analysis is given in **Supplementary Table 3a, b**
Genes (5): EMP2, MAGED1, MYO1B, RASA3, SLC5A12
